Gene lists read by software from the paper's tables and supplementary files (Rummagene). Names were converted to human gene symbols, whatever the organism studied; row order is not kept.

Genes (9): C2, CD1C, CD1D, C7, C3, C6, C4A, CD1A, C5
Column: 12885_2026_17309_MOESM1_ESM.docx-0-PCF_name; 12885_2026_17309_MOESM1_ESM.docx-1-PCF_name

Paper: PMC13760933
